Paper: PMC10876076
Source: Rummagene, which extracts columns of genes from supplementary tables. Genes are given as human symbols even where the study used another organism, and not in the table's order.

Column: glad265.nxml-Table_2-Gene_symbol
Genes (18): ALDOA BGN CLEC11A CLIC1 CST3 CTSZ ECM1 GDF15 IGFBP2 IGFBP7 LAMB1 PGAM1 POSTN SERPING1 STC1 TIMP1 TIMP2 YWHAZ

Column: glad265_suppl_supplementary_tables_s1-s5.xlsx-eTable1-gene_symbol
Genes (177): AARS1 ACTB ACTBL2 ACTG1 ACTN1 ACTN4 AGRN AHNAK AKR1A1 AKR1B1 ALCAM ALDOA ALDOC APP ARHGDIA BASP1 BGN C1S C3 CALD1 CALM1 CALR CALU CAP1 CD44 CLEC11A CLIC1 COL12A1 COL6A1 COL6A2 COL6A3 COPA CORO1C COTL1 CST3 CTHRC1 CTSB CTSD CTSZ CXCL1 DPYSL2 ECM1 EEF2 EFEMP2 EIF4A1 EMILIN1 ENO1 ENO3 EZR FBN1 FKBP10 FKBP1A FLNA FLNB FLNC FN1 GANAB GAPDH GDF15 GDI2 GLO1 GPI GSN GSTO1 GSTP1 HEXA HEXB HMGA1 HMGB1 HNRNPA2B1 HSP90AA1 HSP90AB1 HSP90B1 HSPA1A HSPA1B HSPA5 HSPA8 HSPE1 HSPG2 IGF2 IGFBP2 IGFBP3 IGFBP4 IGFBP5 IGFBP7 IQGAP1 KRT10 KRT2 LAMB1 LASP1 LDHA LDHB LGALS1 LGALS3BP LMNA LOXL2 LTBP1 MDH1 MDH2 MIF MMP1 MMP2 MRC2 MSN MYDGF MYH9 MYL12A MYL12B MYL6 NID2 NME2 NPC2 NPM1 NUCB1 P4HB PARK7 PDIA3 PDLIM1 PEBP1 PFN1 PGAM1 PGK1 PKM PLEC PLOD1 PLOD2 PLOD3 PLS3 POSTN POTEF PPIA PPIB PRCP PRDX1 PRDX2 PRDX6 PRKCSH PSAP PSMA3 PSMB6 PSME1 PTX3 PXDN QSOX1 RCN1 S100A11 SERPINE1 SERPING1 SERPINH1 SH3BGRL3 SOD1 STC1 TAGLN TAGLN2 TALDO1 TBCA TGFBI THBS1 TIMP1 TIMP2 TKT TLN1 TNC TPD52L2 TPI1 TPM2 TXNRD1 UCHL1 VASN VCAN VCL VIM WDR1 YWHAB YWHAE YWHAQ YWHAZ

Column: glad265_suppl_supplementary_tables_s1-s5.xlsx-eTable3-gene_symbol
Genes (77): AKR1A1 ALCAM ALDOA APP BGN C3 CALR CLEC11A CLIC1 COTL1 CST3 CTSB CTSD CTSZ CXCL1 ECM1 ENO1 FN1 GAPDH GDF15 GDI2 GPI GSN GSTP1 HMGB1 HNRNPA2B1 HSP90AA1 HSP90AB1 HSPA1A HSPA8 IGFBP2 IGFBP3 IGFBP4 IGFBP5 IGFBP7 LAMB1 LDHB LGALS3BP MDH1 MIF MMP1 MMP2 MRC2 MSN NID2 NME2 P4HB PARK7 PDIA3 PEBP1 PGAM1 PGK1 PKM POSTN PPIA PPIB PRDX1 PRDX6 PSME1 SERPINE1 SERPING1 SOD1 STC1 TAGLN2 TGFBI THBS1 TIMP1 TIMP2 TKT TNC TPI1 TPM2 UCHL1 YWHAB YWHAE YWHAQ YWHAZ

Column: glad265_suppl_supplementary_tables_s1-s5.xlsx-eTable4-gene_symbol
Genes (28): ALDOA BGN CLEC11A CLIC1 COTL1 CST3 CTSB CTSD CTSZ ECM1 GDF15 GSTP1 HSPA1A IGFBP2 IGFBP3 IGFBP5 IGFBP7 LAMB1 MMP1 PGAM1 POSTN SERPING1 STC1 TGFBI TIMP1 TIMP2 TPM2 YWHAZ

Column: glad265_suppl_supplementary_tables_s1-s5.xlsx-eTable5-gene_symbol
Genes (8): C3 CLEC11A FN1 HSP90AB1 YWHAB YWHAE YWHAQ YWHAZ
